Paper: PMC4122003
Source: Rummagene, which extracts columns of genes from supplementary tables. Genes are given as human symbols even where the study used another organism, and not in the table's order.

Column: BMRI2014-495764.pdf-4-Unnamed_1
Genes (7): B3GALT6, B3GAT3, B4GALT7, FAM20B, PXYLP1, XYLT1, XYLT2

Column: BMRI2014-495764.pdf-5-Unnamed_1
Genes (11): CHPF, CHST11, CHST12, CHST13, CHSY1, CHSY3, CSGALNACT1, CSGALNACT2, DSE, DSEL, UST

Column: BMRI2014-495764.pdf-7-Unnamed_1
Genes (23): EXT1, EXT2, EXTL1, EXTL2, EXTL3, GLCE, HS2ST1, HS3ST1, HS3ST2, HS3ST3A1, HS3ST3B1, HS3ST4, HS3ST5, HS3ST6, HS6ST1, HS6ST2, HS6ST3, NDST1, NDST2, NDST3, NDST4, SULF1, SULF2
